Source: Rummagene, which extracts columns of genes from supplementary tables. Genes are given as human symbols even where the study used another organism, and not in the table's order.

Genes (234): CACNB4, CITED4, GDF1, ZBTB43, HEXB, CHMP2A, NFIC, LRP3, TRIM14, GPR158, TTC7A, DHCR7, METRNL, SLCO3A1, DAB1, MNDA, ELF2, S100A10, FAM20C, GUCY2D, CALR, FLT3, TRIB1, LAG3, SYNGR1, GLIPR2, RARRES2, ALDOA, SCRIB, DALRD3, MYO1F, PLEK, LYZ, NLGN4X, ZYX, SMAD2, DGKZ, TENT5A, ADAMTSL4, IGFBP2, NPM2, SSH3, GGA1, ALAS1, CEBPA, FOSL2, HS6ST2, SHD, FGG, SLC28A3, MGLL, RAB32, SERPINB8, TUBB6, NPDC1, BMP8A, UNC93B1, CFD, PLEKHG3, MS4A3, TRH, KCNE5, ASAH1, IGFBP7, KBTBD11, ERLIN1, TOP1MT, AGTRAP, ZNF205, PIK3R1, TPPP3, CSF1R, CARD9, MAGI3, TYROBP, CNN2, MLIP, RPL29, SCAND1, HSD11B1, ADAP1, MRPL41, ACOT11, CYBA, GYPC, AFAP1, THRB, GOLGA7, DSE, FAM174A, SERPINB6, NAAA, IGLL1, CDH26, MS4A6A, ICA1, CEACAM4, CASP1, CHRNA3, HOXC10, DENND3, TNFSF13, ATP2A1, SPI1, RNASE3, CFAP119, SEMA4A, P2RY2, TFF2, CLEC12A, HSH2D, CD151, EIF4EBP1, CPA3, KRT18, IMPA2, IL10RA, NKG7, LAMB2, ZFP91, ZP3, RETN, ADCY3, CARD19, CNTN1, GPM6B, SLC7A8, CST7, ACP6, RPS21, NRG4, MMRN2, LDB3, RNASE2, TNPO1, ST3GAL6, MVP, CCL3, PDIA6, SLC75A1, CTSG, PTPRE, MYOG, HAAO, MMP23B, HOMER3, EVA1B, DBI, HYOU1, ACY3, SNORC, LILRB4, CRIP2, MORN2, AHNAK, MAOB, ATOX1, FAH, F13A1, ACTA2, TMEM126A, TNFSF13B, SPNS3, MRC2, ALCAM, HTR2C, NLRP3, MATK, ELANE, ACOT7, BARX1, RPS7, RCN1, ADISSP, PRAM1, C1QTNF4, GPR183, GBP5, RPLP1, DLX6, NEURL1, PLD4, MPO, TRAPPC5, SDHAF1, NAALADL1, FBLN1, PLEKHO1, CIMAP1B, LY86, PNMA6A, TMEM176B, LDLRAD2, ROBO4, PYGL, DPF1, IGSF6, MANEA, CSF3R, SRGN, INSL3, LRMDA, MYDGF, GAS7, MGST1, ADAM15, HGF, CTDP1, IRF7, TSPO, CEBPD, AZU1, TEX35, SPMIP10, PRTN3, OSCP1, UPK3A, ZBTB17, ARHGAP5, SLPI, EMILIN2, CLEC11A, HCST, ZDHHC1, SLC5A10, MUC1, MITF, ZNF467, LAT2, CD34, INPP5J, TAOK3, MACROD1, UTF1
Column: EMS145429-supplement-Table_S4.xlsx-a_gene_sets-Unnamed_54
Caption: Library preparation and bioinformatics analysis are described in the supplemental methods and Tables S2-**4**

Genes (236): H3C8, UMODL1, ACP5, CYBC1, NEIL3, CDC20, SPC25, COX17, KNSTRN, SPAG5, PTK7, MLEC, MAP1A, ADA, UBE2C, DNASE1L3, CMTM2, CD7, GMNN, CHI3L2, CDT1, H2BC14, LRRC28, SERPINE1, ARPP21, RPAIN, WDR90, WDR24, POLE, GINS2, LPAR6, NDUFA12, TCF7, PYGO2, KIF2C, CD3G, MRC2, UBE2E2, IRF8, TRAT1, CENPH, TRIM14, PLCG1, UBE2T, LDLRAD4, ZWINT, ECE2, GALNT6, CMTM1, TERT, FOXM1, IL36A, DTX1, SELL, DGKA, CENPM, ORMDL3, IGLL1, ACTL6A, TIMP2, CD1B, CARHSP1, OAS2, MRPL14, RUBCNL, CD5, DNTT, ALOX5AP, ASF1B, GNPTAB, C1QTNF1, SLA2, JCHAIN, NUF2, KNTC1, DPP4, LY6H, SCGB3A1, VPREB1, IFI44, DNMT1, ARHGEF18, H3C14, RFC4, BANF1, CLIP3, CD2, MAL, TBCD, RNF144A, CARMIL2, TRIM65, SLC29A1, STRA6, GIMAP5, TSPAN7, UGT3A2, PPA1, TSHR, CD96, UGP2, ITPR3, H1-1, CPNE7, CKS1B, CDC25B, IL7R, JAM3, GRIN1, E2F7, TROAP, PTCRA, SH2D1A, ZAP70, EMC9, CDCA5, UCK2, SNORC, FEN1, RCBTB2, GIMAP6, MELK, MFGE8, FANCI, SMTN, CDKN3, LILRB4, DEPDC1B, TAF8, BRIP1, DSCC1, HES4, PKMYT1, LRRC26, CLDN5, CD28, LCK, PELO, UCHL3, MXD3, CENATAC, CD99, NKD2, MKI67, ASIC1, PBK, CAMK4, FYB1, KIF23, TARP, TLX2, DLGAP5, DPH3, FKBP5, OIP5, STMN1, IFITM1, MRPS6, PTPN2, LIMS2, NETO1, BET1, GNPDA1, TRIM47, CCNF, CORO6, SPNS3, IL17RE, BARD1, RARRES2, NUSAP1, PDE9A, NSG1, UQCC4, PGGHG, CNIH3, HMHB1, TASP1, CHAF1B, PVRIG, ADA2, OSBPL5, TACC3, LGALS3BP, AGER, CHAF1A, GSDMD, XPNPEP2, ITGAL, KIF18B, RAD54L, AIP, NCAPD2, HID1, BCL11B, XRCC2, GRAP, AURKA, MYO7B, UHRF1, CD3D, MX1, CDCA4, ICOS, LGMN, MCM6, LEF1, DNAJC12, ARL4C, CD6, MCM4, CD247, SLC7A3, CENPW, GIMAP7, CCNB2, CXCR3, NOTCH3, LPXN, PHGDH, SLFN13, FXYD2, CD1E, H3C3, FANCG, LIME1, RRM1, EPHB6, PDCD2L, MAT2A, CD3E, MCM2, HAUS8, NCAPD3, CCDC74A, UBR7
Column: EMS145429-supplement-Table_S4.xlsx-a_gene_sets-Unnamed_55
Caption: Library preparation and bioinformatics analysis are described in the supplemental methods and Tables S2-**4**

Genes (234): IL22, TRIM34, ENAM, ACY3, CYTH4, SDR9C7, OR1J4, ZNF780B, CD79A, VPREB1, GKN1, TBXT, FXYD2, ARPP21, MAPK7, SEMA6B, ALOX15, ARRDC2, SF1, OR1G1, JHY, UBTD1, IGLL1, XPNPEP2, DAZL, MNMIP1, MYF5, ATM, CFAP251, RAMP3, SIT1, DDR1, MMP28, CYP4B1, CAMKK1, GCK, NOTCH3, TRPV5, AMIGO1, EBF1, EFCC1, KITLG, PRR15, S100Z, CORO6, MYL1, SNCB, KLF13, RHOBTB3, SDK2, BLNK, RAC1, TMEM244, NAALAD2, REG3A, TUBA3C, ADSS1, CREB1, ATG4B, UBE2L6, MEX3D, ATG13, PRRG4, SFMBT2, CCDC68, SLC2A4, UMODL1, COL12A1, LTB, SEMA3E, ARHGEF10L, MNX1, BNC1, IRX1, MPO, KLHL41, LMAN1L, DNASE1L1, C16orf46, C3, CBX4, IFNA4, PRKG1, CFAP299, DYNC2LI1, LAT2, SYNE1, OR1J2, WDR90, AGBL1, TTC21B, SPIC, MARS2, LCN6, PF4, CD99, NIBAN3, LOXHD1, DKK3, CNTFR, SLC4A10, RFX6, CMTM7, ARHGEF1, OTUD7A, ZBTB46, ZAP70, ADAMTS4, MN1, CSPG4, STAP2, TAS2R4, RPP14, ETS2, SPNS3, SLC4A11, DNAAF1, GNA14, PHLDA3, DEFB128, AP3M1, NKG7, NPY, PHYHD1, TUB, AMBN, ARHGEF7, MAS1L, SLC2A5, IL7R, GSDMA, GTF3C6, SLC34A1, CFAP263, COL11A1, POU2F3, RBM38, ALPK3, INSL6, PDGFRB, FBXO8, GEMIN7, ICOSLG, SPON2, MAP3K9, CD79B, OR11H4, ARHGEF17, GABRE, CUX1, ZNF580, SIGLEC11, FLT3, RBM46, PPM1K, PDCD1, ZNF652, MCHR2, ORC6, LGMN, CALCA, XAGE2, PHAX, ACTG1, VIRMA, PCDH10, CAMK1D, MAGEB1, TAAR9, CREB3, ZFAND6, C17orf78, GNAS, PALM2AKAP2, ZCCHC7, IQCE, STRIP2, NOG, BAALC, TEX44, LRRTM4, CARD18, RAB6C, YIPF4, DCANP1, IRF8, GAB2, CYGB, CD96, AADACL4, JCHAIN, DNTT, GAS7, NRXN2, C18orf54, SLC4A3, VPREB3, TMC2, FBXW7, PCDHGA4, NEIL1, BHLHA15, METRNL, XPNPEP3, BLK, TGM5, PRM3, FAM20C, WSCD2, CRMP1, IQSEC2, CACNB1, DERL3, MS4A4A, BCAS4, DUSP19, UHRF1, MME, ISG20, CCNE1, ARHGEF28, EXOC3L1, RHBDL2, LILRB3, EDNRB, AHNAK, SSH2, EID2B, PCK1, EXT2, MED15, FCGR2C, ACSL6, GNPTAB
Column: EMS145429-supplement-Table_S4.xlsx-a_gene_sets-Unnamed_56
Caption: Library preparation and bioinformatics analysis are described in the supplemental methods and Tables S2-**4**

Genes (240): MRPL41, NT5M, PEPD, UBE2C, RPS7, MGST1, MMEL1, CTNNBL1, ACSM3, ATP5MC2, VDAC3, ZNF34, PKMYT1, TIMP1, CNRIP1, ICAM4, FPGS, AKAP19, ATOX1, MMP15, TFRC, ZBTB16, SLC39A3, CD151, CPB1, NBL1, DEPTOR, PNMA6A, CLEC9A, PIEZO1, ADSS1, PDZD8, CRHBP, CDC20, SERPINB6, YIF1B, SLX1A, HSPB6, ACAD9, KCNH2, PLIN2, ST7, CLDN17, CAVIN1, NMNAT3, ATG16L1, GYPB, MRC2, PREX2, GBP5, NET1, DALRD3, ADAM32, CDCA4, FES, UBE2T, FHL2, ICA1, FOXO3, CCK, ALDH1A1, NAA38, DUT, S100A4, GMPR, ECE2, DNAJC9, RTN3, RPS21, EEF2KMT, APOC1, FAM89A, RPLP1, CARD9, NME4, ATP2A1, EVA1B, SELENON, AVP, HBQ1, TPSAB1, ANKRD9, CREG1, PALM, CNN2, MGLL, NLGN2, EIF4EBP1, ECHS1, MTX1, SPAG7, FAM178B, IRAK3, PPM1G, CLCC1, GCSH, ACAA2, ACOT7, SLC75A1, KHDRBS3, PARVB, CD40LG, CKS1B, MRPL12, TMEM9, NPR3, GAMT, TIE1, GBGT1, DUS3L, GATA1, FOXA3, SMTN, VSTM1, KCNQ5, PHF19, GOLT1A, KLF1, LAG3, ITGA2B, NDUFA12, H1-1, TSPY3, REXO2, BPIFB3, HES6, ACY1, STEAP3, TMEM160, PKIG, MAN2A2, GART, REC8, GRB10, H3C2, DNM1, HK1, HYAL3, PBX1, EMID1, PKN3, MCTP1, SPTB, ACP6, MRPS34, CHAF1B, HSPG2, VWCE, LAPTM4B, CD320, TJP2, ARHGAP6, OIP5, CKB, NDUFB7, PCNP, NIBAN2, APOE, PHACTR4, TPM1, GABRB2, APBB1, HOXA6, SLC29A1, SPTBN2, UROD, ETFB, AKT1, KCNK5, UNG, PTMS, COMMD7, BBLN, MGAT4B, TP53I3, CASP2, SLC22A17, TXN, ADD2, PIP5K1B, MFGE8, FREM1, NTRK1, SIL1, CSAG1, DIPK1B, CDT1, TENT5A, PNMT, KIT, SCRIB, CYFIP1, SORD, RPL29, TALDO1, STAM, PCDHA7, CSNK1D, ATP6V0A1, PDLIM5, EEF1B2, LAGE3, MRPL11, GPM6B, FBLN1, CPA3, GAS2L1, PIK3R1, GPAT2, DNPH1, CYTL1, PDZK1IP1, CCNB1IP1, ADAM15, CACYBP, MACROD1, EIF2A, DTD1, SRI, CDCA5, CENPV, C1QTNF4, GTPBP6, MUC1, ATP5MC1, HDC, CENPM, HNRNPA1, PABPC4, FITM2, CRYM, RNF220, HACD1, MEIS1, RPL13, HBD, MYO19, CLTA, TFR2, MATK
Column: EMS145429-supplement-Table_S4.xlsx-a_gene_sets-Unnamed_57
Caption: Library preparation and bioinformatics analysis are described in the supplemental methods and Tables S2-**4**

Genes (138): TCEAL9, MEIS1, DOCK1, SLC11A1, MAP7, SHANK3, GZMB, SOCS2, EBPL, ADGRG1, VWF, BLVRB, CHST15, MSRB3, BEX3, NYNRIN, GNLY, SLC4A1, MAFB, ZBTB46, COL24A1, RBM38, HOXA5, CXCL16, ATP1B1, LILRB3, HOXA6, MAMDC2, SLC15A3, HBA1, CAVIN1, CA1, FCGR2A, TLR8, ATP8B4, S100A8, ALAS2, TNFRSF4, TFPI, GATA2, AHSP, RGS2, MS4A6A, JAZF1, GPSM1, GZMA, CD247, HK3, IFI27, MYCN, MNDA, DNMT3B, MTMR11, SKIDA1, BIVM, ARHGAP22, DPYSL3, STX11, AIM2, GPBAR1, GZMH, SPINK2, PILRA, ANGPT1, IL2RB, CMBL, FCN1, CD86, NPTX2, CPXM1, ADM, DEPTOR, FPR1, ADAM19, AIF1L, FSCN1, LAPTM4B, E2F2, SCHIP1, LILRA5, SLC25A37, SLC7A7, C5AR1, ITM2A, MCUB, CYTL1, HSPA6, FCRL3, FLT3, AQP9, MPL, NCF1, CD48, IL10RA, TNFRSF1B, MMRN1, HOXA9, AKR1C3, RBM47, CXCR4, BCL6, EPDR1, SGK1, CD34, CDK6, CYBB, NPL, CX3CR1, MTSS1, CTSH, HBA2, IRF8, CD1D, ISG20, TPM2, KCNK17, SMYD3, CTSL, CD14, HBB, GIMAP4, EMP1, GUCY1A1, MS4A7, QPRT, FCGRT, KLRB1, MYB, CEBPD, GCSAML, CKAP4, FGR, COTL1, DIPK1B, ADAP2, FGD2, FGL2, ADA2
Column: EMS145429-supplement-Table_S4.xlsx-a_gene_sets-Unnamed_58
Caption: Library preparation and bioinformatics analysis are described in the supplemental methods and Tables S2-**4**

Genes (36): LRRC8B, RBPMS, ZNF500, SETDB1, ARFGEF1, PPIG, FRMD4B, CLN5, ARL3, PNPLA4, RABGAP1, ABCG1, VGLL4, CSDE1, ZBTB39, EEF1AKMT3, IQGAP2, NAB1, LRRC61, TGIF2, PAQR6, PPP1R10, ATP1B1, MAP3K7, ARPP19, TRAF3IP2, ZNF304, SLC9A7, ZFP30, NF1, EIF2S3, ADGRG1, NIPAL2, PLCH1, PTCD2, CDK12
Column: EMS145429-supplement-Table_S4.xlsx-a_gene_sets-Unnamed_59
Caption: Library preparation and bioinformatics analysis are described in the supplemental methods and Tables S2-**4**

Genes (211): PRDM16, ARID2, ID1, HJURP, ESCO2, NDC80, WFS1, MT3, LRRC32, FGFR3, GATA1, PREX2, IFI30, HPGDS, IL24, TRPM4, ARX, RNASE3, SLC18A2, LRRC10, PLPPR1, SLC35G2, AMER2, MT1F, KIF11, UCHL1, E2F2, AURKA, CPA3, MECOM, F12, ZNF467, ZBTB16, CEP112, CDH7, CEACAM1, SELENOM, DBNDD1, TMOD1, GYPC, HLF, CNTNAP1, LYZ, CDC25B, ADA2, CEP15, CCDC42, KIF15, BUB1, LRRC73, DMKN, PARPBP, CDCA3, KLF5, AHRR, MEX3B, FGD2, ARG1, MAF, FKBP9, IL33R, FRMD6, CD163, PSRC1, KRTAP19-7, MARCKSL1, FGF20, GPR45, SPP1, CST7, FANCD2, SYNE3, CENPU, TTLL7, VSTM1, KAZALD1, DUSP10, ITGAL, CYSTM1, DDX11, CLCNKA, RAB7B, PROCR, CDT1, NTN5, CLEC9A, KIF2C, PTGR1, NRBP2, CCNF, AZU1, PRG2, CFH, TMEM8B, PPP1R8, IGFBP7, ECHDC2, IER3, ZAP70, TNFRSF4, KRT35, FAM20C, ADRA2A, CPB1, HCST, C19orf33, EXOC3L4, ASF1B, LILRA2, H3C14, SOX4, TRERF1, SFMBT2, DEFA4, SLC6A18, CAVIN1, CPPED1, RYR3, CTSG, NUSAP1, PDE10A, ACACB, FAM24A, CMTM8, PRC1, EVA1C, NCKAP1, MYC, PPP1R13B, SLC22A17, STAB1, SPINK4, BEX1, GLI2, ORC6, PRDM2, DHFR, CNRIP1, THY1, HBD, FXYD6, P2RY14, CHD5, KLHDC8B, H3C2, GIMAP4, BEX5, ZNF829, JAML, CDC45, ST8SIA1, TNFSF13B, HMMR, ANXA3, RHEX, CDC20, ACOX2, RRAS, BSX, SLC26A11, HSH2D, IGLL1, LAT, CENPA, TSPAN7, MYL9, RNF130, CLEC7A, TNFRSF25, CDK6, LY6H, ZNF521, DLGAP5, DCN, MAL, HLA-DMB, AURKB, MYCT1, FCER1A, CDA, KLF1, ZEB2, EPHX2, DSC2, SHTN1, MPDZ, ADCY4, TMEM229B, CRYM, SIRPA, GASK1B, RNFT2, EREG, PHACTR4, AVP, LY6G5C, H3C8, RAB31, DHRS9, KIFC1, PRDM8, SCN8A, NCAPG, SLC40A1, KCNH2, MAP3K6, SNAP25, ACVRL1, DEFA1, UBE2C, TUBA4A
Column: EMS145429-supplement-Table_S4.xlsx-a_gene_sets-Unnamed_60
Caption: Library preparation and bioinformatics analysis are described in the supplemental methods and Tables S2-**4**

Genes (124): H3C14, ADCY4, RRAS, SLC26A11, SYNE3, DEFA4, HLF, DEFA1, IER3, NUSAP1, CDCA3, SIRPA, JAML, EVA1C, FGF20, KIF15, SLC22A17, CFH, PARPBP, NRBP2, AHRR, GASK1B, CDC20, H3C2, AURKB, NCAPG, ACVRL1, ASF1B, UCHL1, ACACB, LYZ, RAB31, MYCT1, MPDZ, BSX, CNTNAP1, BEX1, PSRC1, ANXA3, MECOM, DMKN, HLA-DMB, UBE2C, F12, CYSTM1, CEP112, HMMR, FGFR3, EPHX2, H3C8, SHTN1, PRC1, ID1, ECHDC2, FGD2, PREX2, KLHDC8B, PDE10A, KIF11, CENPA, LY6H, CEACAM1, KLF5, FAM20C, TNFRSF4, EXOC3L4, AVP, THY1, PPP1R13B, DBNDD1, LRRC32, CDA, NCKAP1, CLEC7A, TTLL7, TMEM8B, ST8SIA1, CCDC42, CLEC9A, NTN5, ADA2, CMTM8, CCNF, WFS1, FANCD2, ACOX2, KIFC1, SCN8A, FKBP9, DHFR, LY6G5C, SNAP25, GIMAP4, AZU1, HJURP, GLI2, C19orf33, KIF2C, PTGR1, TRPM4, CAVIN1, DLGAP5, STAB1, IFI30, SPP1, ZNF467, TMOD1, CTSG, MYL9, FXYD6, MAF, TNFRSF25, CDH7, SELENOM, TUBA4A, CDC25B, CEP15, CHD5, BEX5, E2F2, PRDM16, PROCR, AURKA, MAP3K6
Column: EMS145429-supplement-Table_S4.xlsx-a_gene_sets-Unnamed_61
Caption: Library preparation and bioinformatics analysis are described in the supplemental methods and Tables S2-**4**

Genes (87): SLC40A1, RAB7B, MAL, VSTM1, PPP1R8, P2RY14, TMEM229B, DDX11, HCST, TRERF1, KRT35, CPPED1, FCER1A, LILRA2, DUSP10, CDC45, GATA1, RHEX, BUB1, SFMBT2, ORC6, RNF130, IL33R, CST7, PRDM8, ADRA2A, FRMD6, TSPAN7, LAT, ARX, CDT1, MYC, ITGAL, DHRS9, SPINK4, SLC18A2, RYR3, IGFBP7, ESCO2, ZNF829, NDC80, ARID2, CD163, LRRC10, CRYM, KRTAP19-7, CPB1, IGLL1, PRG2, HPGDS, ZBTB16, MEX3B, SLC35G2, HBD, ZEB2, MT1F, CPA3, PHACTR4, AMER2, KAZALD1, RNASE3, CNRIP1, ARG1, PLPPR1, LRRC73, RNFT2, ZNF521, GYPC, TNFSF13B, SLC6A18, DSC2, ZAP70, CDK6, SOX4, PRDM2, KCNH2, MARCKSL1, GPR45, IL24, DCN, CLCNKA, KLF1, EREG, CENPU, MT3, HSH2D, FAM24A
Column: EMS145429-supplement-Table_S4.xlsx-a_gene_sets-Unnamed_62
Caption: Library preparation and bioinformatics analysis are described in the supplemental methods and Tables S2-**4**

Genes (95): CSAD, ZNF266, TMSB4X, REL, CACNB2, PFDN5, RPS28, TRIR, PHF20L1, SASH3, PTPRE, ARHGAP25, TRAF5, SLU7, SH3TC1, RPS27L, MBOAT7, WHAMM, ZNF430, INSIG1, SNAPC1, HCST, RPAP2, SLC38A1, NR2C1, B2M, VCL, USPL1, RAB8B, AKAP13, ULK1, ZNF766, ST3GAL1, AFF3, SPNS3, ABCA13, KPNA6, WDR26, BIN2, ZNF273, ARL6IP5, ZNF827, TSPAN32, SPTLC1, TP53INP1, AFF1, NUBPL, BAALC, RYBP, ATF7IP2, SCRN1, SPG11, FLT3, CD74, CARD19, GATAD2B, FAM177A1, RNASET2, CASP8, RPS6KA3, ZNF445, LST1, LRRC37B, RERE, RPLP2, STK10, BRWD1, CYTH1, ITGA9, PRAM1, MAP1LC3B, TSC22D1, ARGLU1, ZNF652, PIM2, DOCK10, IQGAP2, N4BP2, TERF1, TCF7L2, ZMYM5, CEP135, CCDC18, DDX17, SLC7A6, LPIN1, S100Z, OSBPL3, SCMH1, TIAL1, SYK, SATB1, FOXN3, RUNX2, TSC22D3
Column: EMS145429-supplement-Table_S4.xlsx-a_gene_sets-Unnamed_63
Caption: Library preparation and bioinformatics analysis are described in the supplemental methods and Tables S2-**4**

Genes (88): TMEM14C, HAT1, PCNA, HOXC4, GHITM, NPM1, ATP5MC3, PGK1, MAD2L1, DDX39A, TJP1, RPS6KA3, MTHFD2, SLC25A5, CCNB1, SMC2, NMB, TARDBP, HPRT1, MTCH2, P4HB, EPOR, MGAT1, PDCD6IP, DNAJC9, ETF1, UQCRFS1, SSR1, WIZ, CYCS, CCT8, BCAS2, ACTR3, GOT2, RRM2, GOT1, RPS17, SLC27A2, HOXA2, RAN, NUP43, SGO1, POLR2E, TUBB, SYNCRIP, EIF1AY, EIF5A, STRAP, ODC1, MCM4, HNRNPA3, RBM28, ANAPC1, ADPRH, UAP1L1, PGAM1, H2AZ1, TOP2A, RBM3, ATP5F1B, ANLN, POLR1D, HSP90AA1, CDT1, NUCB1, MTHFD1L, PPIB, WIF1, CCNA2, KPNA2, BIRC5, HCAR3, HNRNPAB, CAPZA1, ATP5F1A, IDH3A, HADHB, PA2G4, QTRT2, TCP1, CDK4, ADGRL4, BZW2, COX5B, EBPL, CACYBP, CCNE2, PSMD14
Column: EMS145429-supplement-Table_S4.xlsx-a_gene_sets-HSC_mobilisation_Forsberg_et_al_2010
Caption: Library preparation and bioinformatics analysis are described in the supplemental methods and Tables S2-**4**

Genes (1183): DGUOK, SCNM1, F11R, HLF, SNAPIN, LTBP4, RBMX, MAP3K12, SRSF10, LXN, SULT1C2, CTSL, FBXL17, PTP4A3, RAB9A, OSBPL1A, ANKRD10, P2RX1, KCTD2, RASA3, GART, USP39, CABLES2, CCM2, SUFU, ISG20, SMAD4, PRMT2, COMMD4, VWF, IVD, RELA, SCYL1, RABAC1, ASPH, LIMS1, APLP2, LAD1, ADAM19, RPS6KA3, UBE3B, NFKBIB, CHD3, EXTL2, MAP2K7, FBXO3, SENP6, PDCD7, COMMD6, MAN2B1, ROBO4, DENND2B, INPP5F, PEX5, SYK, UBA7, SLC35H1, ANO6, PTPRC, TEX264, AXL, ALDOC, DEAF1, ZFAND5, ADGRL2, AKTIP, SYTL4, MLLT3, STXBP2, STK25, FHL1, MCFD2, RNF166, SNN, CERT1, ARHGEF3, STRN3, PPFIBP2, TLE4, TTC19, MPP7, SNX17, CYTH2, CSTF2T, DHDDS, PI4K2A, MCL1, DCBLD2, GBP4, SNTB2, SLMAP, ARFIP1, ALDH3A2, DDX4, RHOB, XAB2, ATL1, CSNK2B, MTF1, GSDMD, SLC25A11, BTBD9, ZMYND8, ZBTB20, MDH1, GRK3, SEC61A2, RNF6, REC8, KAT2B, TEF, CORO2B, CTPS2, RPL13, EP400, KIFC2, GGPS1, QTRT1, FCGRT, MGA, KDM5B, SPIRE1, EHD3, FDFT1, LCK, TRIT1, TGIF2, SVIL, DLG1, UBE2E1, NR1H3, AFDN, ECHDC1, RAB2B, SERPINF1, EEF2K, MEF2C, RSPH3, HADH, EGR1, MAST3, ADGRL4, PIGQ, GNG11, PINK1, WDR19, ALCAM, ST3GAL1, PDE8B, GBA2, TRAF4, SLC6A8, FOXP1, NPRL3, RNF144A, ACTB, PBX1, BBS2, KIT, ATG7, TGFBR1, SUMF2, PAFAH1B1, GTF3C2, UBTF, C1QA, WFDC2, RPL29, AGR2, KDM3A, SEC22A, MFAP3, DPF2, SOX15, FAM117B, MTIF2, DNAJB9, FOXO1, EIF2AK2, KCNE5, LUC7L2, ACACA, RYK, SYT11, NLRC4, GBE1, NDST1, ARHGEF12, USP18, HOXB4, TEK, MYEF2, DCAF8, PNRC2, GPATCH2, HAPLN1, RHBDD2, MYADM, SNX15, ETF1, RBM5, MSRA, ASAH2, ING5, SDC2, PIK3CA, RPL23, PEX6, NAPSA, FGD5, RPL17, CSAD, EHBP1, MGST1, LEPR, SMAD3, RPLP2, SCAMP2, PABPC1, NUDT21, AGT, TRIM34, ZEB1, PTGS1, CRYZL1, GABARAPL1, AATF, LRCH2, UBB, HSD17B10, PLEKHB2, RBM18, SEMA3E, APOE, VPS41, MBTD1, GPHN, RYBP, GKAP1, SPRED1, ANXA6, IGF1, HNF1A, NDRG2, TP53I11, HDGF, DTNB, DEF8, DDX54, RXRB, PPP3CA, LSM10, PRNP, TTLL1, SERPINF2, JARID2, GPR137B, AQP11, PSMF1, PKIA, ARHGDIB, SNAI1, LRP6, COMMD7, SDF2, FOXC1, EXOC5, ELOVL5, SPINT2, MYO1E, MXI1, JAM3, APOBEC1, SLC40A1, GOLGA1, SLC25A28, SRGAP2, SLC16A1, HIC2, SATB1, RPL9, WBP1, CTSH, ADCY7, ABI2, HIVEP1, VIPR2, ATXN1, CTDSP2, LY6S, SPATA13, TRIM33, NPR2, XPC, TAF7, BGN, JAK2, STAG1, RPS24, ZBTB10, BRD4, BBX, UCP2, PRDM5, RLIM, GNPDA2, CPOX, BNIP3L, TBC1D8, PTDSS1, ERN1, GDI1, SLCO2B1, CPNE1, FBXO11, CTSF, SERPINB9, KLF6, RABIF, KBTBD3, NDFIP1, DNMT3B, KCTD10, CHKB, CDK12, CAPZA1, TRPC6, GATA3, FGL2, EIF5, BCAM, PTPRA, OGA, PYGL, RBFOX2, ANXA5, CADPS2, PES1, HIVEP3, CCL4, ZFYVE21, ARL4C, GCLM, SLC30A2, THRA, ATAD3A, KLF4, TADA2A, S1PR4, GNB1, NFATC3, DHODH, TXNRD3, DNAJB1, ATRX, BLVRB, CPQ, PTPRS, TRAFD1, PAFAH1B3, SOCS2, FAU, OSBPL2, ABCA3, FEZ1, VNN1, DCTN4, RBM39, FLNA, RUSC1, TUT7, RAD52, FBXO7, MORF4L1, TIMP2, MAF1, NDRG3, TSPAN32, SS18L1, CHIC1, EPB41, TCF12, SELENBP1, UQCRC1, PTPN6, CFLAR, IRF9, TLK2, KHDRBS2, PDRG1, TTC3, GNG2, AGO1, CAPNS1, CLDN12, AHR, JAK1, MOV10, MAP1LC3B, RNF121, FCER1G, SCMH1, RNF44, NIPSNAP2, HP1BP3, PLXNA3, SLC12A6, TBC1D14, PPOX, UPP1, CTSE, DECR1, MKRN1, SH3KBP1, FYN, CD69, ZFP36, ZCCHC7, MSI2, MYB, NFRKB, ROCK2, DICER1, MEF2A, LONRF3, MBNL2, CTDSP1, H2AC8, PDXK, DNM1, ACADM, RPL38, NCOA1, MBP, P2RX4, PYGO2, RGL2, SMO, CLCA1, TTR, TRIO, DHX37, GGA3, TSC2, SMPDL3A, MANSC1, RPS6KC1, NUDT12, SYTL1, DSTYK, EPC1, CYTH4, POLE, SPIC, ICAM1, DUSP1, BAAT, IDH1, ADAM10, MAPK13, GHR, ATP11A, YPEL5, NAB2, GABPB1, MAP1LC3A, APP, DNASE1L1, RHOH, RCN3, DDX5, MTHFD1L, ESR1, ABHD2, LATS2, MED13L, PDCD4, DEF6, GSTM5, ACSS1, SREBF2, HOXA9, SMN1, USP33, CHD9, EIF4B, NUMA1, PRKX, GLG1, BMP2, ORMDL3, CCNDBP1, AFF3, TAF6, PHC1, RGS19, TOR1B, RAB20, ILK, CLSTN1, CLK1, UCHL5, KIF20A, PLEKHA2, DTNBP1, CEL, SLC22A5, SMOX, RPS13, TCEA1, RASSF1, ABLIM1, ANXA4, KMT2A, SEC22B, SLC8A1, NPC1, ACTA1, CIZ1, ATP11C, MYO1D, LEFTY1, TINAGL1, PNPLA2, EIF4A2, GOSR2, NKD2, IL6ST, NDRG4, RUNX1, ANAPC10, LTBP3, ATP7A, PNRC1, VCL, SNW1, RAB22A, PHACTR1, ENPP5, CAMK1D, PFDN5, FNTA, FOXO3, PELI1, SOCS6, EPSTI1, RCBTB2, PAIP2, GLMN, HMG20A, MAP4K4, CIRBP, ARHGEF1, FRMD4B, SRP54, WWOX, NEDD4L, NPNT, CCL27, CDK5, RIPPLY3, STAT4, SLC26A11, PHF1, SCPEP1, ZFP30, EMCN, TBC1D5, ITGB7, NOP53, ADARB1, TNRC6A, SMYD3, ADCY9, IQCB1, FLI1, NACA, ARHGEF5, ZFAND6, CD44, TARDBP, GSTA4, PBXIP1, JUN, EIF4E, SLC25A24, OSBPL9, STAT1, P4HA2, ARMCX1, PHACTR4, PHB2, VAMP8, ELK3, UTP14A, REPS1, BICC1, ATP8B2, CAST, NPHP1, RPL37, IKBKG, RAF1, GRB10, SF3B2, GLUL, RRM2B, ADSS1, IER5, MSX1, GSK3B, TERF2, YTHDF2, PTK2B, STX3, CMTM3, MYO1B, TTC14, DMWD, KLF10, PDZK1IP1, APOC3, CROT, SELENOW, SLC43A3, BCKDHA, THTPA, PCDHGA12, ZC3H6, RAB17, GIMAP4, ATXN7, PTTG1IP, SENP8, CRYZ, B2M, TCF4, MAP2K4, FOS, MCRS1, ARHGEF17, PDE4D, CCT7, TAPBP, CASP12, PPP1R13B, CFL2, ASAH1, WNK1, INPP5B, WASL, EZH1, ING4, YWHAZ, NUP160, CPB1, ARID1B, KLHL28, CORO1B, ARL15, COX7A2L, MMP13, ARID2, PTPRJ, ACSS2, SNX10, TPP1, TMBIM6, ELL, DYRK1A, KMT2C, IL16, AGPAT2, UFD1, CBX1, YPEL3, TRIM14, MIB1, LRRFIP1, SOAT2, SMARCA2, MPP1, PKD1L3, LANCL1, TBC1D17, KMT5B, RPS14, RPS27, PSMC3, MYO5A, MEST, ATP6V1B2, RNF146, C1QB, ULK2, ELL2, PCBD1, TIE1, PEA15, PTPN4, EPHX1, CYP11A1, GSTZ1, CDC34, RTL1, CCND3, CALB1, PHF21A, RALGPS2, GSTM1, AGAP1, UBL3, RERE, RWDD2A, TM6SF1, ICA1, RGS2, PHTF1, PEX19, ZDHHC4, LACTB2, ENAH, ITM2B, SGCE, FZD7, FUBP1, CXCL13, VAMP4, S100G, GPRC5B, NFIA, DUSP3, DLST, TXNIP, CST3, STX5, CD82, TCEA2, UBE2Q1, ATAD2, DENND5A, BRI3BP, GNAQ, FBXO38, NPEPL1, EXOC4, BCLAF1, USP48, FOXN3, POLN, UTRN, CDK2, PPBP, ZFTRAF1, CXXC1, CCNT1, TCTA, CD81, RAB10, LZTS2, CSH1, HEBP1, DNAJC5, MAGED1, LGALS4, CYP20A1, ASCC3, MAN2C1, PRKACB, GMDS, NRIP1, BACH1, CMTM8, STAT2, PRKAG2, IER3, TSC22D1, DDX52, SLC22A17, MYF6, MAP3K3, LDB2, ARAF, IGF2R, POM121, CREB3L2, ZBTB24, UBE4B, GSN, DGKA, RBBP9, SQOR, MAPK7, SOAT1, DR1, MAPK8IP3, SUOX, ANGPT1, CELF2, DST, CLK4, ARRDC3, VASN, PHYH, PAPSS1, MTX3, SNRPB2, STX16, CLCN3, KLHL8, TRIB2, RPL18A, NR1I4, CAT, AMBN, LAP3, CISH, UBE3A, DGCR2, PER3, SKIL, PTGDS, VEGFC, TPD52L2, SOX13, JCHAIN, HMGA2, KDM3B, MEIS3, SUMO3, ADD1, FBH1, SDC1, NCDN, PHIP, ADGRG1, BDH2, GEM, PKD1, MAPK9, PFKM, TPST2, SOX4, IL18, ARL8B, MMP2, GUCY1A1, GPRASP1, TUSC3, STK10, UBE2R2, SERPINI1, RPS16, DHX8, SPG21, LPP, BNIP3, GSTT1, HOXA5, H1-2, NPC2, RBBP7, MGRN1, CLN3, GRINA, AP1G1, ARHGAP10, CYBA, MEF2D, DMTF1, EXT2, SNX12, PQBP1, QKI, S100B, ITGB2, MARK2, TCF20, RDH11, UBP1, DDT, FBXO22, PRDX5, MYC, ITM2A, CILK1, RPS15, PTK2, STAT3, CRKL, CDKN1C, SLCO4C1, CUL7, MXD4, ORC4, SON, RCAN3, GRIA3, ITM2C, PRKCQ, SELENOK, NFKBIZ, ANK1, KLF12, CCND2, COL6A2, NT5C2, RAD51B, MYH9, VKORC1L1, BET1L, BPTF, CNOT4, GTPBP2, GOLGB1, BLOC1S1, BRWD1, PSME2, SHISA5, RBL2, NFYC, ABCC9, FNBP1, CNN2, DNM2, TRIM44, SFPQ, CMTM6, ACOX1, TCEAL9, PNLIPRP1, ATP6V1G2, FKBP9, AUH, OGT, ACOT2, MARCKS, EXT1, TUBA4B, SELENOP, BCAS3, GEMIN5, POLR3H, KIF13A, PCP4L1, SLA, NISCH, EXOC6B, RPL37A, TNIK, ALS2, PIK3AP1, SAMHD1, DCAF4, KLF9, ARFGEF1, TRIM21, TOM1L2, CSNK1A1, PIK3R1, INPP4A, ZFP36L1, TUFT1, NOD1, PTOV1, VAPA, CYLD, USP3, HNRNPA2B1, TIAM2, GABBR1, ETS2, DNAJB4, RAP2B, GSTO1, NUDC, NUDT6, ZYX, MAGED2, GUK1, ALDOA, PIM1, NICN1, ARF4, TOMM40, HECTD1, SLC30A3, CLCF1, MBOAT2, NID1, VEZF1, MYO18A, SIPA1L2, FBXO30, TSHZ1, VPS39, NINJ1, PADI2, TGFBR2, WAC, MEIS1, PIGL, ITGA4, AQR, PCNX3, CAPG, SLC23A2, AIP, SIAH2, JAK3, DNAJC7, FAABTP, PAK4, ABCC1, PLA2G5, MAML1, ARL6IP5, NDEL1, CAV1, TADA3, CD151, PLAGL2, ARHGAP1, NME7, ENTPD4, RAB6A, DNMT3A, CHRNB1, DUSP6, ATP6V1G1, TRAF1, RNF111, ASB13, ZNF148, TSC1, PJA2, DGKQ, RALA, GIGYF2, IER2, BTG1, FSTL1, DDHD1, MFNG, LAMA5, EPC2, CTBP2, GPATCH1, METTL3, SDCCAG8, IFT81, ENSA, CYTH3, MAP4K3, DAG1, CCNL2, RAB32, PSME4, ANAPC1, NDN, GSTK1, CRIM1, ATP1B1, ABL1, LEPROTL1, ORC2, ZNF445, DPP4, RNF167, PPM1A, TK2, CCNT2, IL15, CHEK2, B4GALT3, SSRP1, TEX261, HIPK1, PRKD3, RERG, GET1, PBX3, COQ8A, DDX50, TNS1, ACRBP, NOTCH3, SLC39A4, PROCR, OAZ3, PLXDC2, MACF1, PRDM16, RPSA, SSBP3, PUM1, APPBP2, SARS1, GNL2, ARCN1, HSPA14, IL10, NEK6, NET1, DHRS3, PLCG2, ANXA7, TRAPPC12, MTCP1, ABCG1, COMMD10, LPIN1, RALGAPA1, XPR1, EP300, KPNA1, AKAP9, MICAL3, CUL4A, IL17RB, NSFL1C, RHBDF1, IL10RA, EHHADH, COL4A2, DEDD, RBP1, SGSM1, P4HA1, CAMSAP1, DHX9, ADIPOR2, COL4A1, FASLG, CAPN15, NEDD4, MECOM, LAMC1, COX10, PTPRE, RBM28, ZRANB1, ERGIC3, CACNA1G, RNF11, PHC2, PDGFD, ULK1, PEX2, BNC2, OSBP2, YWHAQ, MAD2L1BP, TGM2, CAMLG, LSP1, MAS1, LY6E, SSBP2, STX17, EMILIN1, ARHGAP17, PROZ, SERTAD2, IGF2, ATP6V1C1, KTN1, NHLRC2, RIT1, GAB1, INSIG1, NFYA, CDC40, H1-0, GYPC, HOOK2, DDX3Y, MED15, CKS1B, DEPDC5, IGF1R, CDC14B, ZMYND11
Column: EMS145429-supplement-Table_S4.xlsx-a_gene_sets-Unnamed_65
Caption: Library preparation and bioinformatics analysis are described in the supplemental methods and Tables S2-**4**

Genes (47): CEBPA, AZU1, LDLRAD2, ADAM15, CITED4, LRMDA, CCL3, ASAH1, SLPI, PYGL, MGLL, LYZ, KBTBD11, CSF1R, CIMAP1B, RNASE3, PRTN3, FLT3, NKG7, DALRD3, TAOK3, TOP1MT, TRH, TPPP3, TMEM176B, NAALADL1, C1QTNF4, GYPC, CFD, MAGI3, MNDA, GPM6B, SHD, ELANE, MS4A3, RAB32, GBP5, LILRB4, HOMER3, MPO, CEACAM4, KCNE5, AHNAK, CST7, PRAM1, CEBPD, SPNS3
Column: EMS145429-supplement-Table_S4.xlsx-a_gene_sets-lineage_HSC-score
Caption: Library preparation and bioinformatics analysis are described in the supplemental methods and Tables S2-**4**

Genes (48): CEP85L, GOLGA6A, BAALC, S100Z, LTB, JAML, B2M, SFXN3, LPIN1, HLX, GBP2, PYGL, SETBP1, TNFRSF4, KPNA6, KCNK17, VSIR, ARHGEF10, AMY1A, PACSIN1, RPS27L, SLC44A4, RUNX2, STRIP2, SPNS3, HOPX, MLKL, PRAM1, PPP1R16B, RBM38, PAQR8, MN1, SDK2, NLRP1, ACY3, DUSP3, TNFAIP2, IQGAP2, TARBP1, CD44, SCN3A, TMEM200A, TMSB4X, ZNF445, SCRN1, ZNF430, CYTH4, LILRB3
Column: EMS145429-supplement-Table_S4.xlsx-a_gene_sets-Unnamed_67
Caption: Library preparation and bioinformatics analysis are described in the supplemental methods and Tables S2-**4**

Genes (49): PLOD2, HMBS, GDPD1, FHL2, STEAP3, PDZK1IP1, KCNH2, DTD1, NMNAT3, CTNNBL1, KIT, SORD, EMP3, ZBTB16, MICAL2, PRKAR2B, TFR2, CD40LG, ICA1, STXBP5, NTRK1, CRYM, KLF1, APOC1, ADD2, ITPKA, DHRS9, S100A4, GATA1, TAL1, PLIN2, PKIG, HSPB6, ABCC4, CPB1, TPM1, SPTBN2, MGLL, CNRIP1, GYPB, SLC2A1, DALRD3, NAALAD2, ANK1, PIEZO2, ARHGAP6, MCTP1, UROD, VSTM1
Column: EMS145429-supplement-Table_S4.xlsx-a_gene_sets-Unnamed_68
Caption: Library preparation and bioinformatics analysis are described in the supplemental methods and Tables S2-**4**

Genes (45): PLOD2, NECTIN2, F11R, GBP2, CRHBP, FXYD6, KLF5, SKAP1, MECOM, MPDZ, BEX5, MYCT1, SETBP1, HOPX, GASK1B, NLRP1, PIK3IP1, ANKRD6, ALDH1A1, PREX2, ANXA7, VSIR, ATP1B1, SORL1, MEIS1, TNFSF10, CFH, DUSP3, AVP, SFXN3, LAG3, CAPN7, PDGFC, PRELID2, PDE4DIP, IL6ST, EMCN, ESAM, PROCR, MCTP1, HMGA2, ANXA3, DST, SLC7A8, TFPI
Column: EMS145429-supplement-Table_S4.xlsx-a_gene_sets-Unnamed_69
Caption: Library preparation and bioinformatics analysis are described in the supplemental methods and Tables S2-**4**

Genes (48): APOE, KIT, CD53, DENND10, EPCAM, P2RX5, OCIAD2, BST2, PNMT, FAM117A, CNRIP1, TP53INP1, NFIA, AKR1C3, CSF1, CMBL, KLF1, DDIT4, ZFP36L2, FAM124B, BLVRB, CA1, AHSP, HBB, ZNF385D, FAM178B, NECAB1, TGIF1, LXN, TFR2, GSTT1, IGLL1, FCGRT, AKR1C1, APOC1, CXADR, TST, MYC, TXNIP, MPST, ARL4A, ICAM3, PLIN2, HDHD3, SYNGR1, CSF2RB, TRIB2, KCNH2
Column: EMS145429-supplement-Table_S4.xlsx-a_gene_sets-Ery-Meg-priming_score
Caption: Library preparation and bioinformatics analysis are described in the supplemental methods and Tables S2-**4**

Genes (50): SLC18A2, PBX1, MANF, CXCL3, BIRC5, CLEC1B, PPIF, CDKN2D, ZYX, SLC44A1, LTBP1, CD9, MMRN1, CMTM5, CXCL8, TOP2A, GP9, NRGN, CXCL2, RAMP1, PF4, GP1BA, HEMGN, RRM2, PLEK, CAMK1, GSN, STOM, NFIB, TMSB4X, LAT, CKAP2L, SELP, MYBL2, TK1, C12orf75, CLU, THBS1, FCER1G, PKM, VCL, PPBP, FYB1, VWF, UBE2C, ASF1B, MKI67, RGS18, FERMT3, RAB27B
Column: EMS145429-supplement-Table_S4.xlsx-a_gene_sets-Unnamed_71
Caption: Library preparation and bioinformatics analysis are described in the supplemental methods and Tables S2-**4**

Genes (68): SLC2A3, GADD45A, IFITM2, CCDC85B, SOCS2, HLA-DRB1, FXYD6, CDADC1, TCEAL2, NFIB, EMCN, AIF1, PRELID1, BST2, HLA-DQA1, SEC14L1, MLLT3, SUCLG2, PELI1, LY96, NUDT14, ADISSP, ODAD3, IFITM3, SELENOM, MT-ND1, SLC26A2, MAP3K8, H1-10, ADAMTS1, FOSL2, SOCS1, MT-ND2, ACSM3, PDE4B, SELP, PTGS1, MPO, APP, HLA-DQB1, SLA, CDH7, HAPLN3, TNFRSF1B, CST3, HBB, NAMPT, HLA-DPB1, KLHDC8B, SNRK, CEBPB, ARID5A, PREX2, PFDN2, HLA-DRA, ALDH1A1, AREG, H1-0, HLA-DPA1, CDKN1A, GSTM3, SRGN, MMRN1, CLU, ERI2, PCDH9, DLK1, PCDH17
Column: EMS145429-supplement-Table_S4.xlsx-a_gene_sets-BM-SPL-type_score
Caption: Library preparation and bioinformatics analysis are described in the supplemental methods and Tables S2-**4**

Paper: PMC7612845 (part 3 of 4)
